Paper: PMC8969228
Source: Rummagene, which extracts columns of genes from supplementary tables. Genes are given as human symbols even where the study used another organism, and not in the table's order.

Column: fphys-13-761357.nxml--Primer
Caption: The primers used in the following quantitative PCR (qPCR) are listed in **Table 1**  Primers used in qPCRVEGFAANGPT2HAND1ESX1BCL2IL-8IL-6IL-1βTNF-αβ-Actin
Genes (6): ANGPT2, BCL2, ESX1, HAND1, IL6, VEGFA
